Gene lists read by software from the paper's tables and supplementary files (Rummagene). Names were converted to human gene symbols, whatever the organism studied; row order is not kept.

Genes (1202): ABCC1, ABCC4, ABHD16A, ABI3, ABR, ABTB2, ABTB3, ACACA, ACAP3, ACHE, ACOT2, ACOT7, ACOX2, ACOX3, ACSBG1, ACSF2, ACSF3, ACSM3, ACTB, ACTN1, ACVR1B, ADAMTS10, ADAMTS14, ADAMTS2, ADAP1, ADARB1, ADCY9, ADD3, ADGRA2, ADGRL1, ADH1C, ADHFE1, ADK, ADO, ADORA2B, ADRA2A, ADTRP, AGAP1, AGO2, AHRR, AK1, AK8, AKAP13, AKAP8L, AKT3, ALAS1, ALDOA, ALPI, ALPP, ANK1, ANKLE1, ANKRD11, ANKRD16, ANKRD44, ANKS1A, ANPEP, ANXA13, ANXA4, AP1M1, APBA2, APBA3, APH1B, APOBEC3A, APOL3, AQP1, AQP12B, ARAP1, ARF1, ARHGAP20, ARHGAP21, ARHGAP26, ARHGAP29, ARHGDIA, ARHGEF12, ARHGEF25, ARHGEF26, ARHGEF3, ARID1A, ARID3A, ARID5B, ARL3, ARL4C, ARMC7, ARPC1B, ARRB1, ARSJ, ARVCF, ASAP1, ASB2, ASCL2, ASIC2, ASNS, ATF3, ATF4, ATOH8, ATP10A, ATP11A, ATP8A2, ATP9A, ATXN2, AVP, AVPR1B, AXIN1, B3GALNT1, B4GALNT4, B4GALT1, BABAM2, BAG6, BAHCC1, BAIAP2, BANP, BASP1, BATF2, BCAN, BCKDK, BCL11A, BCL2, BCL7A, BCO1, BCOR, BHLHE40, BIK, BIN1, BLOC1S3, BMF, BMP4, BNIP2, BRCA2, BSDC1, BSN, BST2, BTBD19, C10orf95, C19orf44, C1QTNF3, C3orf18, C4orf36, C5AR2, C6orf132, CA5A, CACNA1C, CACNA1D, CACNA2D4, CACNB2, CALHM2, CAMKK1, CAMTA1, CAND1, CAPN3, CAPN8, CAPZA2, CAPZB, CARD11, CARS2, CAVIN1, CBFA2T3, CBFB, CBX5, CBX7, CC2D2A, CCDC127, CCDC24, CCDC33, CCDC71, CCDC80, CCDC88B, CCDC88C, CCDC92, CCL2, CD247, CD2BP2, CD300A, CD38, CD59, CD82, CDC42BPB, CDC7, CDK20, CDK6, CDKAL1, CDKN1A, CDYL, CELF1, CELSR1, CENATAC, CEP135, CERS4, CFAP46, CFLAR, CHADL, CHCHD4, CHD3, CHLSN, CHRM2, CHRNA5, CISH, CLASP1, CLDN10, CLDN19, CLDND1, CLIP3, CLN5, CLSTN1, CLU, CLUL1, CNN3, CNOT12, CNP, CNR2, CNTNAP1, CNTNAP2, COASY, COL22A1, COL25A1, COLEC11, COLEC12, COMMD7, CORO2B, CPA3, CPAMD8, CPNE3, CPNE5, CPOX, CPVL, CRACR2A, CREG1, CREM, CROCC, CRTAC1, CRTC1, CRTC2, CRYGN, CRYL1, CSF2, CSF2RB, CSF3R, CSNK1D, CSNK1G2, CSRNP1, CSRP1, CTTN, CUTA, CUX1, CX3CR1, CXCR5, CYLD, CYP1A1, CYP26B1, CYSTM1, CYTH4, CYTIP, DBP, DBX2, DCTN1, DDHD1, DDIT4, DENND1A, DENND1C, DENND4A, DGKA, DGKD, DHRS3, DHTKD1, DHX33, DIABLO, DKK3, DLEU7, DLG5, DMTN, DNAJC6, DNASE1L2, DNM3, DNMT3A, DNTT, DOK2, DOK4, DPF1, DPM2, DPP9, DTHD1, DTNB, DTX1, DUOX1, DUS1L, DUS2, DUSP2, DUSP23, DUSP4, DUSP6, DYNC2I1, E2F1, EBF3, ECE1, ECEL1, ECI1, EDARADD, EDC3, EDN2, EEIG1, EFCC1, EFEMP2, EFNA1, EFNA5, EGLN1, EGLN2, EIF4G1, ELK3, ELOA, ELOVL2, ELOVL6, ELP6, EMP1, ENTPD4, EOMES, EPB41L3, ERG, ESPN, ETS2, ETV6, EVA1B, EVC, EVC2, EXOC2, EXT1, EZR, F2, F2RL1, F2RL3, FAAP20, FAM110A, FAM131A, FAM171A1, FAM171A2, FAM181B, FAM222B, FBLN2, FBLN7, FBRSL1, FBXL16, FBXL18, FBXO5, FCHO1, FCN2, FCRLB, FCSK, FECH, FES, FGF18, FGF2, FGF23, FGR, FHOD3, FKBP1A, FKBP5, FLNB, FLNC, FLRT2, FNBP1, FNIP2, FOXD2, FOXI2, FOXJ3, FOXP4, FRMD4A, FSIP1, FURIN, FUT6, FYN, GADD45GIP1, GAK, GAL3ST3, GALK1, GALNS, GALNT16, GALNT2, GALNT5, GAS7, GATA3, GATD3, GBP5, GDF11, GFI1, GGA2, GIT1, GJC1, GLIS1, GLOD5, GMDS, GNA12, GNG11, GNG12, GNG7, GNPDA1, GP5, GP6, GPD2, GPR15, GPR162, GPR25, GPR39, GPR55, GPR62, GPR68, GPSM3, GPX1, GRIK3, GRK5, GRM2, GRN, GSE1, GSTO2, GTPBP1, GTPBP2, H2BC11, H6PD, HADH, HAP1, HDAC4, HDGF, HIC1, HIF3A, HIPK2, HIVEP3, HK1, HK3, HLA-DMA, HLA-E, HMGA1, HMHB1, HMX3, HNRNPA2B1, HNRNPF, HNRNPL, HNRNPUL1, HOPX, HOXA4, HOXA7, HOXB2, HOXB3, HOXB4, HPN, HPS4, HPSE2, HS6ST1, HSD17B14, HSD17B8, HTT, HUS1, IFFO2, IFITM1, IFITM3, IFT122, IFT172, IFT81, IGDCC3, IGF2BP1, IGF2BP3, IGLL1, IGSF9B, IL16, IL17RC, IL2RB, IL3, IL32, IL4R, IL7, IMP3, INPP5D, INPP5E, INPP5K, INTS1, IQCN, IQSEC1, IRF2BP1, IRF5, IRX1, ISG15, ITGA2B, ITGAL, ITGAM, ITGB2, ITGB5, ITIH1, ITM2C, ITPK1, ITPKB, ITPR1, JADE1, JADE2, JAG2, JAML, JARID2, JCAD, JMJD8, KAT6A, KAZALD1, KCNA3, KCNAB3, KCNIP3, KCNJ11, KCNJ8, KCNN4, KCNQ1, KCP, KDM2B, KIAA0513, KIAA1614, KIF13B, KIF1C, KIF3C, KIF5C, KIF7, KLC2, KLF11, KLF13, KLF16, KLF2, KLF6, KLHDC4, KLHDC7B, KLHDC8B, KLHL6, KLK1, KMT2A, KMT5A, KRT1, KRT71, KRT8, KRTAP5-10, KRTAP5-8, KSR1, LAMP1, LAPTM4A, LARP4B, LAT, LATS2, LDLRAD3, LGR6, LHPP, LIMD2, LIME1, LIMS1, LINGO3, LMF1, LMNA, LMO1, LMO7, LOXL1, LOXL3, LPCAT1, LPIN1, LRIG1, LRP5, LRRC32, LRRC43, LRRC47, LRRC8D, LRRN4CL, LSM4, LSP1, LST1, LTA, LTB4R, LY6G5C, LYN, LZTS2, MACROD1, MACROD2, MAD1L1, MAG, MAN1A1, MAN1C1, MANF, MAP1A, MAP2K5, MAP3K14, MAPK13, MAPK7, MAPKBP1, MAS1L, MBLAC1, MBNL2, MBTPS1, MCC, MCF2L, MDC1, ME3, MECOM, MED12L, MED15, MEGF6, MEOX1, METTL26, MFHAS1, MFSD2B, MGAT3, MIB2, MIDEAS, MINK1, MLXIP, MOB3A, MOB3B, MPC2, MPI, MPRIP, MRO, MRPL55, MRTO4, MS4A15, MSI2, MSMP, MT2A, MTERF2, MTFR1L, MTRFR, MTSS1, MTURN, MVP, MXD3, MYH10, MYH9, MYLK3, MYO1C, MYO1G, MYO5C, MYO7B, MYOM1, MYOM2, NADK, NADSYN1, NALCN, NAT8, NAV2, NCAM1, NCAPH, NCF4, NCMAP, NCOR2, NDE1, NDUFA11, NDUFS5, NEK6, NEURL1B, NEURL3, NFATC1, NFATC2, NFE2, NFE2L2, NFE2L3, NFIC, NFKBIA, NFKBIE, NFKBIL1, NGF, NKX2-6, NKX6-3, NME9, NMUR1, NOMO3, NOS1AP, NOTCH1, NOTCH4, NPM1, NPPA, NR1H3, NR2F6, NRARP, NRDC, NREP, NRG2, NRROS, NSD1, NSMF, NT5C1A, NTAN1, NTF3, NTHL1, NTPCR, NWD1, NWD2, NXN, OCLN, ODC1, OPRM1, OR2B6, OR6C4, OR6X1, OSBPL5, OSBPL6, OXA1L, P2RX1, P4HTM, PABPC4, PACS2, PAFAH1B1, PAK4, PANK2, PANK4, PAOX, PARD3, PARD6G, PARN, PARP1, PATL2, PATZ1, PAX5, PCBP1, PCCA, PCDH9, PCF11, PCGF3, PCIF1, PDE3A, PDE6G, PDLIM7, PDZD2, PEAK1, PEBP4, PELI2, PEX10, PFKFB3, PGAP3, PGLYRP2, PHC1, PHF19, PHF20, PHTF2, PIK3CD, PIK3IP1, PIK3R5, PILRB, PIM2, PIM3, PIP4K2A, PIP5K1C, PIPOX, PITHD1, PITPNA, PITPNC1, PITPNM1, PITPNM2, PKM, PLAGL1, PLAT, PLAU, PLCL2, PLD2, PLD6, PLEC, PLEKHA6, PLEKHF1, PLEKHG1, PLEKHG6, PLEKHO2, PLXNA2, PLXNB1, PLXND1, PMAIP1, PMEPA1, PNMA1, PODN, PODNL1, POLK, POLQ, POLRMT, POMT1, POP4, POP7, POU3F1, PPARGC1B, PPBP, PPP1CB, PPP1R13L, PPP1R15A, PPP1R18, PPP1R9B, PPP2R5C, PPTC7, PRAG1, PRDM10, PRDM15, PRDM16, PRF1, PRICKLE2, PRKAG2, PRKAR1B, PRKCH, PRKCZ, PRKG2, PRR15, PRR29, PRRT1, PRRT3, PRSS23, PRTG, PRX, PSD, PSMA7, PSMB8, PSTPIP2, PTBP1, PTDSS2, PTGDR, PTGDR2, PTGER2, PTGFRN, PTK2, PTK2B, PTK6, PTK7, PTMS, PTPRJ, PTPRN2, PUSL1, PXDN, PXMP4, PYCARD, PYROXD1, PYROXD2, QTMAN, RAB11FIP1, RAB34, RAB7A, RAD52, RALA, RALB, RALGDS, RAP1GAP2, RAPGEF1, RARA, RARG, RARRES2, RASA3, RASSF5, RBM20, RBM26, RBM47, RBM8A, RBMS1, RBP7, RBPJ, RCAN1, RCAN3, RECQL5, REEP4, RELL1, RELT, REM2, RERE, REST, RET, RFX1, RFX7, RFXAP, RGS10, RGS3, RHBDD2, RHBDL3, RHBG, RHCE, RHD, RHOBTB2, RHOC, RHOG, RIN3, RIT1, RNF145, RNF216, RNF39, RNF4, RNF44, RNGTT, ROR1, RORA, RORC, RPAP3, RPL13, RPL28, RPL35, RPS18, RPS3A, RPS5, RPS6, RPS6KA1, RPS6KA4, RPTOR, RRS1, RTL3, RUBCN, RUNX3, RUSF1, RXRA, RXRB, RYBP, S100A4, S100A5, SAFB, SBNO2, SCD, SCIMP, SCOC, SCYL1, SDHA, SDK1, SEL1L3, SELENON, SELENOT, SEMA3B, SEMA4A, SEMA4B, SEMA7A, SERINC5, SETD1B, SETD3, SEZ6, SFI1, SFRP5, SFSWAP, SFXN3, SGCE, SGF29, SGIP1, SH2B2, SH2D3C, SH2D4A, SH2D7, SHANK1, SHANK2, SHC1, SHFL, SHLD1, SIAH3, SIK2, SIK3, SIN3B, SIT1, SKI, SLC11A2, SLC18A2, SLC19A1, SLC1A4, SLC1A5, SLC20A1, SLC24A3, SLC24A4, SLC25A23, SLC25A45, SLC29A1, SLC2A1, SLC2A6, SLC37A4, SLC38A10, SLC39A1, SLC40A1, SLC43A2, SLC43A3, SLC45A3, SLC4A4, SLC4A8, SLC50A1, SLC52A3, SLC5A4, SLC6A11, SLC9A3, SLC9B2, SLCO3A1, SLCO4A1, SLFN12L, SMAD3, SMAD6, SMAP2, SMG6, SMIM3, SMOC2, SNAPC2, SNED1, SNX10, SNX15, SOCS3, SORBS1, SORCS2, SORL1, SOX13, SOX18, SPATA31C1, SPATA31H1, SPATA33, SPECC1, SPG11, SPIB, SPN, SPSB1, SPTLC2, SRGAP3, SRRM3, SRRT, SRSF10, SRSF2, SSH1, SSRP1, ST3GAL1, ST6GAL2, ST7, STAC2, STAT4, STIM2, STK24, STOML2, STON2, STX2, STXBP2, STXBP4, STXBP5, SULT1C2, SUMF2, SUSD4, SUSD6, SYDE1, SYNDIG1, SYNGAP1, SYNGR1, SYNJ2, SYT2, TACC1, TACC2, TAF10, TAF1B, TAFA5, TANC1, TAOK3, TAP1, TAP2, TBC1D10A, TBC1D14, TBC1D16, TBC1D2B, TBC1D5, TBC1D9, TBCD, TCEA2, TCEA3, TCP11, TDRD10, TECPR2, TEKTL1, TELO2, TEPSIN, TERT, TEX19, TFPI2, TGFBR2, THADA, THBS1, THRA, TIAM2, TIE1, TIGIT, TLCD1, TLCD5, TLE3, TLL2, TM4SF19, TM4SF5, TMCC1, TMEM114, TMEM205, TMEM33, TMEM51, TMPRSS6, TNF, TNFRSF1B, TNFRSF4, TNFRSF8, TNFSF14, TNIK, TNIP2, TNK2, TNN, TNPO1, TNRC18, TNXB, TOGARAM2, TOLLIP, TOR4A, TP53I13, TP63, TP73, TPI1, TPK1, TPM1, TPM4, TPST1, TRAF2, TRAF3, TRAF4, TRAF5, TRAF7, TREX1, TRIL, TRIM11, TRIM14, TRIM65, TRIM69, TRIM71, TRIO, TRIP6, TRMU, TRPC4AP, TRPS1, TSEN34, TSHR, TSPAN4, TSPAN9, TTC22, TTLL1, TTLL9, TTYH1, TWF2, TXNRD1, TYRO3, UBASH3A, UBE2C, UBE2D3, UBE2E1, UBE2G2, UBE2Z, UBTD2, UBXN11, ULK4, UNC119, UNC119B, UNC45A, UPF1, USP2, USP22, USP7, UXS1, VARS1, VEGFC, VKORC1, VMP1, VPS25, VPS37B, VPS52, VWA7, VWCE, VWF, WASF2, WBP1L, WDR18, WDR37, WDR5, WDR91, WIPF2, WIZ, WLS, WNK1, WNT6, WNT8B, WT1, WWOX, XKR6, XPO6, XXYLT1, XYLT1, ZAP70, ZBTB16, ZBTB17, ZBTB25, ZBTB4, ZBTB46, ZBTB7B, ZC3H11A, ZC3H12A, ZC3H12D, ZC3H3, ZDHHC14, ZEB2, ZFAND2B, ZFHX3, ZFPM1, ZFYVE21, ZIC2, ZMIZ1, ZMYND8, ZNF19, ZNF20, ZNF267, ZNF354B, ZNF362, ZNF385D, ZNF485, ZNF581, ZNF608, ZNF611, ZNF668, ZNF689, ZNF710, ZNF747, ZNF808, ZNRF1, ZP1
Column: 13148_2024_1808_MOESM2_ESM.xlsx-Table_S3-Unnamed_1

Genes (914): ABCC1, ABCC4, ABR, ABTB2, ABTB3, ACACA, ACHE, ACOT2, ACOX2, ACOX3, ACSBG1, ACSF2, ACSM3, ACTB, ACTN1, ADAMTS10, ADAMTS14, ADAMTS2, ADAP1, ADARB1, ADCY9, ADD3, ADGRA2, ADGRL1, ADH1C, ADHFE1, ADK, ADO, ADORA2B, ADRA2A, ADTRP, AHRR, AK8, AKAP13, AKAP8L, AKT3, ALPP, ANKLE1, ANKRD11, ANKRD44, ANKS1A, ANPEP, ANXA13, ANXA4, AP1M1, APBA2, APBA3, APH1B, APOL3, AQP1, ARAP1, ARF1, ARHGAP20, ARHGAP21, ARHGAP29, ARHGDIA, ARHGEF12, ARHGEF25, ARHGEF26, ARHGEF3, ARID1A, ARID5B, ARL3, ARL4C, ARMC7, ARPC1B, ARSJ, ARVCF, ASAP1, ASB2, ASIC2, ASNS, ATF3, ATOH8, ATP10A, ATP11A, ATP8A2, ATP9A, ATXN2, AVP, AVPR1B, AXIN1, B3GALNT1, B4GALNT4, B4GALT1, BABAM2, BAG6, BAHCC1, BAIAP2, BANP, BASP1, BCAN, BCL11A, BCL2, BCL7A, BCO1, BHLHE40, BIK, BLOC1S3, BMF, BNIP2, BRCA2, BST2, BTBD19, C10orf95, C19orf44, C1QTNF3, C4orf36, C5AR2, C6orf132, CACNA1C, CACNA1D, CACNA2D4, CACNB2, CALHM2, CAMKK1, CAMTA1, CAND1, CAPN3, CAPZA2, CAPZB, CARD11, CARS2, CAVIN1, CBFA2T3, CBFB, CBX7, CC2D2A, CCDC24, CCDC33, CCDC71, CCDC80, CCDC88B, CCDC88C, CCDC92, CCL2, CD247, CD300A, CD38, CD59, CDC42BPB, CDC7, CDK6, CDKAL1, CDKN1A, CDYL, CELF1, CENATAC, CEP135, CERS4, CFAP46, CFLAR, CHCHD4, CHLSN, CHRM2, CHRNA5, CISH, CLASP1, CLDN10, CLIP3, CLN5, CLSTN1, CLU, CLUL1, CNN3, CNOT12, CNR2, CNTNAP2, COL22A1, COL25A1, COLEC11, COLEC12, COMMD7, CORO2B, CPA3, CPAMD8, CPNE3, CPNE5, CRACR2A, CREG1, CREM, CROCC, CRTAC1, CRTC1, CRTC2, CRYGN, CRYL1, CSF2, CSF2RB, CSF3R, CSNK1G2, CSRNP1, CSRP1, CTTN, CUTA, CUX1, CX3CR1, CXCR5, CYP1A1, CYP26B1, CYSTM1, CYTH4, DBP, DDHD1, DDIT4, DENND1A, DENND1C, DENND4A, DGKA, DGKD, DHRS3, DHX33, DLEU7, DLG5, DMTN, DNASE1L2, DNM3, DNMT3A, DNTT, DOK2, DOK4, DPM2, DPP9, DTHD1, DTNB, DTX1, DUS1L, DUS2, DUSP2, DUSP23, DUSP4, DUSP6, DYNC2I1, E2F1, ECE1, ECI1, EDARADD, EDN2, EEIG1, EFCC1, EFEMP2, EFNA1, EFNA5, EGLN2, ELK3, ELOVL2, ELOVL6, ELP6, EMP1, ENTPD4, EOMES, ERG, ETS2, EVA1B, EVC, EVC2, EXOC2, EXT1, EZR, F2RL3, FAM110A, FAM131A, FAM171A1, FAM171A2, FAM181B, FAM222B, FBLN2, FBLN7, FBRSL1, FBXL16, FBXL18, FBXO5, FCN2, FCRLB, FECH, FES, FGF2, FGF23, FGR, FHOD3, FKBP1A, FKBP5, FLNB, FLNC, FLRT2, FNBP1, FOXD2, FOXI2, FOXJ3, FRMD4A, FSIP1, FURIN, GADD45GIP1, GAL3ST3, GALK1, GALNS, GALNT16, GALNT2, GALNT5, GAS7, GBP5, GDF11, GFI1, GGA2, GIT1, GJC1, GLIS1, GMDS, GNA12, GNG11, GNG12, GNG7, GNPDA1, GP5, GPR162, GPR39, GPR55, GPR68, GPSM3, GPX1, GRK5, GRN, GSTO2, GTPBP1, GTPBP2, H6PD, HAP1, HDAC4, HDGF, HIC1, HIF3A, HIVEP3, HK1, HK3, HLA-DMA, HMGA1, HMHB1, HNRNPF, HNRNPL, HNRNPUL1, HOPX, HOXA4, HOXA7, HOXB3, HOXB4, HPN, HPS4, HS6ST1, HSD17B14, HSD17B8, HTT, IFITM1, IFT122, IGDCC3, IGF2BP3, IGSF9B, IL17RC, IL2RB, IL3, IL32, IL4R, IL7, IMP3, INPP5D, INPP5E, INPP5K, IQCN, IQSEC1, IRF2BP1, IRF5, ISG15, ITGA2B, ITGAL, ITGAM, ITGB2, ITGB5, ITIH1, ITM2C, ITPK1, ITPR1, JADE1, JAG2, JAML, JARID2, JCAD, JMJD8, KAT6A, KAZALD1, KCNA3, KCNAB3, KCNIP3, KCNJ11, KCNN4, KCNQ1, KCP, KDM2B, KIAA0513, KIAA1614, KIF1C, KIF3C, KIF5C, KIF7, KLC2, KLF11, KLF13, KLF16, KLF2, KLF6, KLHDC4, KLHDC7B, KLHDC8B, KLK1, KMT2A, KMT5A, KRT1, KRT71, KRT8, KSR1, LATS2, LDLRAD3, LGR6, LIMD2, LIME1, LINGO3, LMNA, LMO1, LMO7, LOXL1, LPCAT1, LPIN1, LRIG1, LRP5, LRRC32, LRRC43, LRRC47, LRRC8D, LRRN4CL, LSM4, LSP1, LST1, LTA, LTB4R, LY6G5C, LYN, LZTS2, MACROD1, MAD1L1, MAG, MAN1A1, MAN1C1, MANF, MAP2K5, MAP3K14, MAPK13, MAPK7, MAPKBP1, MAS1L, MBLAC1, MBNL2, MBTPS1, MCC, MCF2L, MDC1, MECOM, MED15, MEGF6, MEOX1, METTL26, MFSD2B, MIB2, MIDEAS, MINK1, MLXIP, MOB3B, MPI, MPRIP, MRPL55, MRTO4, MS4A15, MT2A, MTERF2, MTRFR, MTSS1, MTURN, MVP, MXD3, MYH10, MYH9, MYO1C, MYO1G, MYO5C, MYOM1, MYOM2, NADK, NADSYN1, NAV2, NCF4, NCMAP, NDUFS5, NEK6, NEURL1B, NFATC2, NFE2, NFE2L2, NFE2L3, NFIC, NFKBIA, NFKBIE, NFKBIL1, NKX2-6, NKX6-3, NME9, NOS1AP, NOTCH1, NOTCH4, NPM1, NPPA, NR1H3, NR2F6, NRDC, NREP, NRG2, NRROS, NSMF, NT5C1A, NTAN1, NTF3, NTPCR, NXN, OCLN, OPRM1, OR2B6, OSBPL5, OSBPL6, OXA1L, PABPC4, PACS2, PAFAH1B1, PAK4, PANK2, PANK4, PAOX, PARD3, PARP1, PATL2, PATZ1, PAX5, PCBP1, PCCA, PCDH9, PCF11, PCGF3, PCIF1, PDE6G, PDLIM7, PDZD2, PEBP4, PELI2, PEX10, PFKFB3, PGAP3, PHC1, PHF19, PHTF2, PIK3IP1, PIK3R5, PIM3, PIP4K2A, PIP5K1C, PIPOX, PITHD1, PITPNA, PITPNC1, PITPNM2, PKM, PLAGL1, PLAT, PLCL2, PLD2, PLD6, PLEC, PLEKHA6, PLEKHF1, PLEKHO2, PLXND1, PMEPA1, PNMA1, PODN, PODNL1, POLRMT, POP7, POU3F1, PPARGC1B, PPP1CB, PPP1R13L, PPP1R15A, PPP1R18, PPP1R9B, PRDM10, PRDM15, PRDM16, PRF1, PRICKLE2, PRKAG2, PRKAR1B, PRKCH, PRKCZ, PRKG2, PRR15, PRR29, PRRT1, PRRT3, PRSS23, PRX, PSD, PSMA7, PSMB8, PSTPIP2, PTBP1, PTGDR, PTGDR2, PTGFRN, PTK2B, PTK6, PTK7, PTPRN2, PUSL1, PYCARD, PYROXD1, PYROXD2, QTMAN, RAB34, RAD52, RALA, RALB, RAP1GAP2, RAPGEF1, RARA, RARG, RARRES2, RASA3, RASSF5, RBM20, RBM26, RBM8A, RBMS1, RBPJ, RCAN1, RCAN3, RECQL5, REEP4, RELL1, RELT, REM2, RERE, REST, RFX7, RFXAP, RGS10, RGS3, RHBDD2, RHBDL3, RHOBTB2, RHOC, RHOG, RIN3, RIT1, RNF145, RNF216, RNF39, RNF4, RNF44, RNGTT, ROR1, RORA, RPAP3, RPL13, RPL28, RPS18, RPS3A, RPS5, RPS6, RPS6KA4, RPTOR, RUNX3, RUSF1, RXRB, RYBP, SCD, SCIMP, SCOC, SEL1L3, SELENON, SELENOT, SEMA4A, SEMA7A, SERINC5, SETD1B, SEZ6, SFI1, SFRP5, SFSWAP, SGIP1, SH2B2, SH2D3C, SH2D4A, SH2D7, SHANK1, SHANK2, SHC1, SHLD1, SIAH3, SIK2, SIN3B, SKI, SLC11A2, SLC18A2, SLC19A1, SLC1A4, SLC1A5, SLC20A1, SLC24A3, SLC29A1, SLC2A1, SLC38A10, SLC39A1, SLC40A1, SLC43A2, SLC43A3, SLC45A3, SLC4A8, SLC50A1, SLC52A3, SLC5A4, SLC9A3, SLC9B2, SLCO3A1, SLCO4A1, SLFN12L, SMAD3, SMAD6, SMG6, SMIM3, SMOC2, SNED1, SNX10, SNX15, SORBS1, SORCS2, SORL1, SOX13, SOX18, SPATA33, SPECC1, SPG11, SPIB, SPN, SPSB1, SPTLC2, SRGAP3, SRRM3, SRRT, SSH1, ST3GAL1, ST6GAL2, ST7, STAT4, STK24, STX2, STXBP2, STXBP4, STXBP5, SUMF2, SUSD6, SYDE1, SYNGAP1, SYNGR1, SYNJ2, TACC1, TACC2, TAF10, TAF1B, TANC1, TAOK3, TAP1, TBC1D14, TBC1D16, TBC1D2B, TBC1D5, TBC1D9, TBCD, TCEA2, TCEA3, TCP11, TDRD10, TECPR2, TEKTL1, TELO2, TEPSIN, TEX19, TFPI2, TGFBR2, THBS1, THRA, TIAM2, TIGIT, TLCD1, TLE3, TLL2, TM4SF19, TM4SF5, TMEM114, TMEM33, TMEM51, TMPRSS6, TNF, TNFRSF1B, TNFRSF4, TNFRSF8, TNFSF14, TNIK, TNIP2, TNK2, TNN, TNPO1, TNRC18, TOGARAM2, TOLLIP, TP53I13, TP63, TP73, TPI1, TPK1, TPM1, TPM4, TPST1, TRAF3, TRAF4, TRAF5, TREX1, TRIL, TRIM11, TRIM14, TRIM65, TRIM69, TRIM71, TRIO, TRIP6, TRMU, TRPC4AP, TSEN34, TSHR, TSPAN4, TTC22, TTLL1, TTYH1, TWF2, TXNRD1, UBASH3A, UBE2C, UBE2D3, UBE2G2, UBE2Z, UBTD2, ULK4, UNC119, UNC119B, UNC45A, USP2, USP22, UXS1, VARS1, VEGFC, VKORC1, VMP1, VPS25, VPS52, VWA7, VWF, WBP1L, WDR37, WDR5, WDR91, WNK1, WNT8B, WT1, WWOX, XKR6, XPO6, XXYLT1, XYLT1, ZAP70, ZBTB16, ZBTB25, ZBTB4, ZC3H12A, ZC3H12D, ZC3H3, ZDHHC14, ZFAND2B, ZFHX3, ZFPM1, ZFYVE21, ZMIZ1, ZNF19, ZNF354B, ZNF362, ZNF385D, ZNF485, ZNF608, ZNF668, ZNF710, ZNRF1, ZP1
Column: 13148_2024_1808_MOESM2_ESM.xlsx-Table_S4-Unnamed_1

Genes (892): ABCC1, ABCC4, ABR, ABTB2, ABTB3, ACACA, ACHE, ACOT2, ACOX2, ACOX3, ACSBG1, ACSF2, ACSM3, ACTB, ACTN1, ADAMTS10, ADAMTS14, ADAMTS2, ADAP1, ADARB1, ADCY9, ADD3, ADGRA2, ADGRL1, ADH1C, ADHFE1, ADK, ADO, ADORA2B, ADRA2A, ADTRP, AHRR, AK8, AKAP13, AKAP8L, AKT3, ALPP, ANKLE1, ANKRD44, ANKS1A, ANPEP, ANXA13, ANXA4, AP1M1, APBA2, APBA3, APH1B, APOL3, AQP1, ARAP1, ARF1, ARHGAP20, ARHGAP21, ARHGAP29, ARHGEF12, ARHGEF25, ARHGEF26, ARHGEF3, ARID1A, ARID5B, ARL4C, ARMC7, ARPC1B, ARSJ, ARVCF, ASAP1, ASB2, ASIC2, ASNS, ATF3, ATOH8, ATP10A, ATP11A, ATP8A2, ATP9A, ATXN2, AVP, AVPR1B, AXIN1, B3GALNT1, B4GALNT4, B4GALT1, BABAM2, BAG6, BAHCC1, BAIAP2, BANP, BASP1, BCAN, BCL11A, BCL2, BCL7A, BCO1, BHLHE40, BIK, BLOC1S3, BMF, BNIP2, BRCA2, BST2, BTBD19, C10orf95, C19orf44, C1QTNF3, C4orf36, C5AR2, C6orf132, CACNA1C, CACNA1D, CACNA2D4, CACNB2, CALHM2, CAMKK1, CAMTA1, CAND1, CAPN3, CAPZA2, CAPZB, CARD11, CARS2, CAVIN1, CBFA2T3, CBFB, CBX7, CC2D2A, CCDC24, CCDC33, CCDC71, CCDC80, CCDC88B, CCDC88C, CCDC92, CCL2, CD247, CD300A, CD38, CD59, CDC42BPB, CDK6, CDKAL1, CDKN1A, CDYL, CELF1, CENATAC, CEP135, CERS4, CFAP46, CFLAR, CHCHD4, CHLSN, CHRM2, CHRNA5, CISH, CLASP1, CLDN10, CLIP3, CLN5, CLSTN1, CLU, CLUL1, CNN3, CNOT12, CNR2, CNTNAP2, COL22A1, COL25A1, COLEC11, COLEC12, COMMD7, CORO2B, CPA3, CPAMD8, CPNE3, CPNE5, CRACR2A, CREG1, CREM, CROCC, CRTAC1, CRTC1, CRTC2, CRYGN, CRYL1, CSF2, CSF2RB, CSF3R, CSNK1G2, CSRNP1, CSRP1, CTTN, CUTA, CUX1, CX3CR1, CXCR5, CYP1A1, CYP26B1, CYSTM1, CYTH4, DBP, DDHD1, DDIT4, DENND1A, DENND1C, DENND4A, DGKA, DGKD, DHRS3, DHX33, DLEU7, DLG5, DMTN, DNASE1L2, DNM3, DNMT3A, DNTT, DOK2, DOK4, DPM2, DPP9, DTHD1, DTNB, DTX1, DUS1L, DUS2, DUSP2, DUSP23, DUSP4, DUSP6, DYNC2I1, ECE1, ECI1, EDARADD, EDN2, EEIG1, EFCC1, EFEMP2, EFNA1, EFNA5, EGLN2, ELK3, ELOVL2, ELOVL6, ELP6, EMP1, ENTPD4, EOMES, ERG, ETS2, EVA1B, EVC, EVC2, EXOC2, EXT1, EZR, F2RL3, FAM110A, FAM131A, FAM171A1, FAM171A2, FAM181B, FAM222B, FBLN2, FBLN7, FBRSL1, FBXL16, FBXL18, FBXO5, FCN2, FCRLB, FECH, FES, FGF2, FGF23, FGR, FHOD3, FKBP1A, FKBP5, FLNB, FLNC, FLRT2, FNBP1, FOXD2, FOXI2, FOXJ3, FRMD4A, FSIP1, FURIN, GADD45GIP1, GAL3ST3, GALK1, GALNS, GALNT16, GALNT2, GALNT5, GAS7, GBP5, GDF11, GFI1, GGA2, GIT1, GJC1, GLIS1, GMDS, GNA12, GNG11, GNG12, GNG7, GNPDA1, GP5, GPR162, GPR39, GPR55, GPR68, GPSM3, GPX1, GRK5, GRN, GSTO2, GTPBP1, GTPBP2, H6PD, HAP1, HDAC4, HDGF, HIC1, HIF3A, HIVEP3, HK1, HK3, HLA-DMA, HMGA1, HMHB1, HNRNPF, HNRNPL, HNRNPUL1, HOPX, HOXA4, HOXA7, HOXB3, HOXB4, HPN, HPS4, HS6ST1, HSD17B14, HSD17B8, HTT, IFITM1, IFT122, IGDCC3, IGSF9B, IL17RC, IL2RB, IL3, IL32, IL4R, IL7, IMP3, INPP5D, INPP5E, INPP5K, IQCN, IQSEC1, IRF5, ISG15, ITGA2B, ITGAL, ITGAM, ITGB2, ITGB5, ITM2C, ITPK1, ITPR1, JADE1, JAG2, JAML, JARID2, JCAD, KAT6A, KAZALD1, KCNA3, KCNAB3, KCNIP3, KCNJ11, KCNN4, KCNQ1, KCP, KDM2B, KIAA0513, KIAA1614, KIF3C, KIF5C, KIF7, KLC2, KLF11, KLF13, KLF16, KLF2, KLF6, KLHDC4, KLHDC7B, KLHDC8B, KLK1, KMT2A, KMT5A, KRT1, KRT71, KRT8, KSR1, LATS2, LDLRAD3, LGR6, LIMD2, LIME1, LINGO3, LMNA, LMO1, LMO7, LOXL1, LPCAT1, LPIN1, LRIG1, LRP5, LRRC32, LRRC43, LRRC47, LRRC8D, LRRN4CL, LSM4, LSP1, LST1, LTA, LTB4R, LY6G5C, LYN, LZTS2, MACROD1, MAD1L1, MAG, MAN1A1, MAN1C1, MANF, MAP2K5, MAP3K14, MAPK13, MAPK7, MAPKBP1, MAS1L, MBLAC1, MBNL2, MBTPS1, MCC, MCF2L, MDC1, MED15, MEGF6, MEOX1, METTL26, MFSD2B, MIB2, MIDEAS, MINK1, MLXIP, MOB3B, MPI, MPRIP, MRPL55, MRTO4, MS4A15, MT2A, MTERF2, MTRFR, MTSS1, MTURN, MVP, MXD3, MYH10, MYO1C, MYO1G, MYO5C, MYOM1, MYOM2, NADK, NADSYN1, NAV2, NCF4, NCMAP, NDUFS5, NEK6, NEURL1B, NFATC2, NFE2, NFE2L2, NFE2L3, NFIC, NFKBIA, NFKBIE, NFKBIL1, NKX2-6, NKX6-3, NME9, NOS1AP, NOTCH1, NOTCH4, NPM1, NPPA, NR1H3, NR2F6, NRDC, NREP, NRG2, NRROS, NSMF, NT5C1A, NTAN1, NTF3, NTPCR, NXN, OCLN, OPRM1, OR2B6, OSBPL5, OSBPL6, OXA1L, PABPC4, PAFAH1B1, PAK4, PANK2, PANK4, PAOX, PARD3, PARP1, PATL2, PATZ1, PAX5, PCBP1, PCCA, PCDH9, PCF11, PCGF3, PCIF1, PDE6G, PDLIM7, PDZD2, PEBP4, PELI2, PEX10, PFKFB3, PGAP3, PHF19, PHTF2, PIK3IP1, PIK3R5, PIM3, PIP4K2A, PIP5K1C, PIPOX, PITHD1, PITPNA, PITPNC1, PITPNM2, PKM, PLAGL1, PLAT, PLCL2, PLD2, PLD6, PLEC, PLEKHA6, PLEKHF1, PLEKHO2, PLXND1, PMEPA1, PNMA1, PODN, PODNL1, POLRMT, POP7, POU3F1, PPARGC1B, PPP1CB, PPP1R13L, PPP1R15A, PPP1R18, PPP1R9B, PRDM10, PRDM15, PRDM16, PRF1, PRICKLE2, PRKAG2, PRKAR1B, PRKCH, PRKCZ, PRKG2, PRR15, PRR29, PRRT1, PRRT3, PRSS23, PRX, PSD, PSMA7, PSMB8, PSTPIP2, PTBP1, PTGDR, PTGDR2, PTGFRN, PTK2B, PTK6, PTK7, PTPRN2, PUSL1, PYROXD1, PYROXD2, QTMAN, RAB34, RAD52, RALA, RALB, RAP1GAP2, RAPGEF1, RARA, RARG, RARRES2, RASA3, RASSF5, RBM20, RBM26, RBM8A, RBMS1, RBPJ, RCAN1, RCAN3, RECQL5, REEP4, RELL1, RELT, REM2, REST, RFX7, RFXAP, RGS10, RGS3, RHBDD2, RHBDL3, RHOBTB2, RHOC, RHOG, RIN3, RIT1, RNF145, RNF216, RNF39, RNF4, RNF44, RNGTT, ROR1, RORA, RPAP3, RPL13, RPL28, RPS18, RPS5, RPS6, RPS6KA4, RPTOR, RUNX3, RUSF1, RXRB, RYBP, SCD, SCIMP, SCOC, SEL1L3, SELENON, SELENOT, SEMA4A, SEMA7A, SERINC5, SETD1B, SEZ6, SFI1, SFRP5, SFSWAP, SGIP1, SH2B2, SH2D3C, SH2D4A, SH2D7, SHANK1, SHANK2, SHC1, SHLD1, SIAH3, SIK2, SIN3B, SKI, SLC11A2, SLC18A2, SLC19A1, SLC1A4, SLC1A5, SLC20A1, SLC24A3, SLC29A1, SLC2A1, SLC38A10, SLC39A1, SLC40A1, SLC43A2, SLC43A3, SLC45A3, SLC4A8, SLC50A1, SLC52A3, SLC5A4, SLC9A3, SLC9B2, SLCO4A1, SLFN12L, SMAD3, SMAD6, SMG6, SMIM3, SMOC2, SNED1, SNX10, SNX15, SORBS1, SORCS2, SORL1, SOX13, SOX18, SPATA33, SPECC1, SPG11, SPIB, SPN, SPSB1, SPTLC2, SRGAP3, SRRM3, SRRT, SSH1, ST3GAL1, ST6GAL2, ST7, STAT4, STK24, STX2, STXBP2, STXBP4, STXBP5, SUMF2, SUSD6, SYDE1, SYNGAP1, SYNGR1, SYNJ2, TACC1, TACC2, TAF10, TAF1B, TANC1, TAP1, TBC1D14, TBC1D16, TBC1D2B, TBC1D5, TBC1D9, TBCD, TCEA2, TCEA3, TCP11, TDRD10, TECPR2, TEKTL1, TELO2, TEPSIN, TFPI2, TGFBR2, THBS1, THRA, TIAM2, TIGIT, TLCD1, TLE3, TLL2, TM4SF19, TM4SF5, TMEM114, TMEM33, TMEM51, TMPRSS6, TNF, TNFRSF1B, TNFRSF4, TNFRSF8, TNFSF14, TNIK, TNIP2, TNK2, TNN, TNPO1, TNRC18, TOGARAM2, TOLLIP, TP53I13, TP63, TP73, TPK1, TPM1, TPM4, TPST1, TRAF3, TRAF4, TRAF5, TREX1, TRIL, TRIM11, TRIM14, TRIM65, TRIM69, TRIM71, TRIO, TRIP6, TRMU, TRPC4AP, TSEN34, TSHR, TSPAN4, TTC22, TTLL1, TTYH1, TWF2, TXNRD1, UBASH3A, UBE2C, UBE2D3, UBE2G2, UBE2Z, UBTD2, ULK4, UNC119, UNC119B, UNC45A, USP22, UXS1, VARS1, VEGFC, VKORC1, VMP1, VPS25, VPS52, VWA7, VWF, WBP1L, WDR37, WDR5, WDR91, WNK1, WNT8B, WT1, WWOX, XKR6, XPO6, XXYLT1, XYLT1, ZAP70, ZBTB16, ZBTB25, ZBTB4, ZC3H12A, ZC3H12D, ZC3H3, ZDHHC14, ZFAND2B, ZFHX3, ZFPM1, ZFYVE21, ZMIZ1, ZNF19, ZNF354B, ZNF362, ZNF385D, ZNF485, ZNF608, ZNF668, ZNF710, ZNRF1, ZP1
Column: 13148_2024_1808_MOESM2_ESM.xlsx-Tabls_S8-Unnamed_8

Genes (40): AHRR, ANPEP, ARHGEF26, ARID5B, C19orf44, CLIP3, CLSTN1, CNN3, CRTC1, CSRNP1, DMTN, DNMT3A, FBRSL1, GAS7, GFI1, HIC1, HMGA1, HNRNPF, ITGAL, KMT5A, MCF2L, MYO1C, NFE2, NFKBIL1, PAFAH1B1, RAB34, REM2, REST, RHOG, SKI, SPATA33, SSH1, TCEA2, TMPRSS6, VARS1, VKORC1, VWF, WDR5, WT1, XKR6
Column: 13148_2024_1808_MOESM2_ESM.xlsx-Tabls_S9-Unnamed_1

Genes (33): AHRR, ANPEP, ARHGEF26, ARID5B, CLIP3, CRTC1, CSRNP1, DMTN, FBRSL1, GAS7, GFI1, HIC1, HMGA1, HNRNPF, ITGAL, KMT5A, MCF2L, MYO1C, NFE2, NFKBIL1, PAFAH1B1, RAB34, REST, RHOG, SKI, SPATA33, SSH1, TCEA2, TMPRSS6, VARS1, VWF, WT1, XKR6
Column: 13148_2024_1808_MOESM2_ESM.xlsx-Tabls_S10-Unnamed_1

Paper: PMC11694376
